Paper: PMC4310093
Gene lists read by software from the paper's tables and supplementary files (Rummagene). Names were converted to human gene symbols, whatever the organism studied; row order is not kept.

Column: srep07922.nxml--Gene_Symbol
Caption: the miRNA target genes. This procedure identified 2461 mRNA targets for the 184 miRNAs. **Table 2**  The top 10 differently expressed miRNA-target relationshipsSPERTSPACA4ACTL7ATSSK6FAM71CDNAJB8IRGCGALNTL5UBQLN3
Genes (9): ACTL7A CBY2 DNAJB8 GALNTL5 GARIN6 IRGC SPACA4 TSSK6 UBQLN3
